Paper: PMC6814242
Source: Rummagene, which extracts columns of genes from supplementary tables. Genes are given as human symbols even where the study used another organism, and not in the table's order.

Column: pbio.3000498.s028.xlsx-DifferentiallyExpressed_top100-DifferentiallyExpressed_top100
Caption: each of the 3 conditions. This gave a total of 284 differentially expressed genes (**S1 Table**)  Normalized gene expression values and gene lists, related to Fig 2.(Sheet1) Fragments per kilobase per million (FPKM) values for all genes in all hESC samples. Sample_1, Sample_2, Sample_avg represent 2 biological replicates and average of the 2, respectively. (Sheet2) The list of 284 differentially expressed genes in BMP-treated samples versus pluripotent samples. (Sheet 3) The list of 174 lineage-specific genes in the human embryo dataset.(XLSX)  Click here for additional data file
Genes (243): ABCA4, ACADL, ACKR3, ADAMTS18, ADAMTS8, ADAMTS9, ADCY8, ADCYAP1R1, ADORA1, AHNAK, AKR1D1, ALDH1A2, ALDH3B2, AMER2, ANKRD1, ANO1, APLNR, ARC, ARHGAP24, ATCAY, ATP12A, ATP1A2, ATP1A3, B3GALT5, BARX2, BMPER, BTBD17, C11orf96, C1orf94, C3orf70, CABP1, CACNA1B, CAMKV, CCDC177, CD274, CDCA7L, CDX1, CDX2, CHRNA4, CHST9, CLIC5, CNTN2, CNTNAP3B, COL6A6, CRH, CRIPTO, CSF1R, CYP2B6, CYSLTR2, DIO2, DIO3, DLEU7, DLL3, DLX2, DLX5, DLX6, DMRTA2, DRC5, EMX1, EN1, ENPEP, ENTREP2, EPAS1, ERP27, EVPL, FFAR4, FGFBP3, FOXD3, FOXF2, FOXI1, FRZB, FXYD7, GATA2, GATA3, GATA5, GCK, GDPD2, GFPT2, GLB1L3, GLP1R, GREB1L, GRHL3, GRIA4, GRIN2B, GRPR, H2AC19, HAND1, HAPLN1, HBA1, HBA2, HBB, HECW1, HES3, HESX1, HEY1, HMX1, HOXB2, HOXB3, HOXB5, HOXB6, HOXC13, HPGD, HRH3, HS3ST2, HTR1E, IDO1, IGFBP3, IGSF21, INHBE, IRF4, ISL1, ITGB6, JPH4, KANK4, KAT2B, KCND2, KCNK13, KCNN3, KIF21B, KLKB1, KRT16, KRT80, LCK, LEFTY1, LEFTY2, LIX1L, LMO1, LMO3, LRAT, LRRC20, LUM, LZTS1, MAB21L3, MAP6, MAT1A, MEGF10, MEIS1, MEIS2, MGAT4C, MLKL, MPPED2, MSX1, MSX2, NANOG, NAV3, NECTIN4, NIPAL4, NOTUM, NOVA2, NPNT, NR5A2, NRROS, NRXN2, ODAD2, OTX2, P2RY6, PAPLN, PAQR9, PARM1, PDLIM3, PHYHIP, PIK3AP1, PIM2, PLA2G2A, PLXNA2, PNMT, POU3F1, POU3F4, PPARG, PPARGC1B, PPP1R16B, PPP1R17, PRDM14, PRLR, PRTG, PTGES, RASGRP2, RASSF9, RNF43, SCHIP1, SCN4B, SEC14L5, SEMA3G, SEMG1, SEPTIN3, SEZ6, SHD, SHISA3, SHISAL1, SIT1, SLC16A6, SLC24A2, SLC40A1, SLC6A4, SLCO2A1, SORBS2, SOWAHA, SOX2, SOX8, SPARCL1, SPIB, SPNS2, ST6GAL2, STAMBPL1, TBC1D9, TBX20, TBX3, TCIM, TEX15, TFAP2A, TFAP2B, THBS2, TM4SF18, TMEM132E, TMEM151B, TMEM54, TNFRSF8, TNFSF11, TP63, TRABD2A, TRDN, TRIM54, TRIM55, TRPC4, TTBK1, UCMA, UNC13A, UNC5A, UPK2, USP44, UTF1, UTS2R, VIT, VTCN1, WIF1, WLS, WNT5B, WNT6, WNT9B, WT1, ZIC2, ZIC5, ZNF703

Column: pbio.3000498.s028.xlsx-LineageSpecificHumanEmbryo-lineageSpecific
Genes (167): AARS2, ABHD12B, ACADS, ACE, ACOT11, ACTG2, ADAM15, ADCK1, ADD3, ADK, ADORA2B, AGER, AMBN, AMOTL2, ANKMY2, APELA, APOBEC3C, ARFGEF1, ARRDC2, ATG9B, ATP6V0A4, B3GNT2, BCL3, BCOR, BMP6, CACNB3, CADM1, CALB1, CAPN5, CBFA2T2, CCDC80, CD200, CD70, CDCA7L, CDH11, CERS4, CFAP95, CIDEC, CITED4, CNR2, COCH, CRIPTO3, CTSF, CXCL12, CXorf65, DEFB124, DEPDC7, DLG5, DND1, DPF1, DPP4, DUSP4, ESAM, FADS3, FAM162B, FGFR2, FLRT3, FRZB, GAL, GATA4, GDPD3, GPCPD1, GUCA1A, H1-10, HAND1, HESX1, HLA-C, HNF1B, HNF4A, HOMER2, HS6ST1, IGF1, IGFBP2, IGSF1, INA, INPP5D, IRX2, KIFAP3, KLF17, KLRG2, L3HYPDH, LAPTM4B, LDAF1, LDLRAP1, LIM2, MAD2L2, MAEL, MAGED2, MAN1C1, MAP4K1, MDP1, MLN, MXRA8, MYCL, NBAS, NEFH, NFKB2, NGEF, NID1, NKD2, NPPB, NRBP2, NUAK2, P4HA1, PAGE2B, PALLD, PARD6B, PBX3, PCED1B, PCP4L1, PDCL2, PDE6G, PDGFA, PHLDA3, PITX1, PITX2, PKIB, PLK2, POLD4, POU5F1B, PRDM14, PRPF19, PTGES2, PWWP2B, PYCARD, R3HCC1, REC8, REEP6, RHOU, RNF24, RRAD, SLC12A3, SLC16A9, SLC28A3, SLC66A2, SLPI, SOAT2, SOCS3, SOX17, SOX2, SPINK1, ST6GALNAC3, STARD10, STAT3, STOM, SUSD2, TACSTD2, TCF7L1, TMEM123, TMEM171, TMPRSS2, TNFRSF1A, TNNC1, TRIM2, TRIM8, TSPAN18, UAP1L1, UBTD1, UCP2, UTF1, WFDC2, WNT11, WNT3, ZNF385A, ZNF428, ZSCAN10, ZYG11A
